Paper: PMC5500125
Source: Rummagene, which extracts columns of genes from supplementary tables. Genes are given as human symbols even where the study used another organism, and not in the table's order.

Column: 1187.nxml--Gene_1
Caption: al. (2016), and 29 essential genes in which mutations potentially cause increased GCR rates (**Table 1**)  Genes implicated in suppressing genome instability in S. cerevisiaeMMS2MMS21MMS4MPH1MRC1MRE11MSH2MSH6MSI1MTM1MUS81NPR3NSE3NUP133NUP60NUP84OGG1ORC2ORC3ORC5PDS1PHR1PIF1PIN4POL1POL3POL12POL30POL32PRI1PRI2PRR1PSF3RAD10RAD17RAD18RAD24RAD27RAD30RAD4RAD50RAD5RAD51RAD52RAD53RAD54RAD55RAD57RAD59RAD61RAD6RAD9RDH54REV7RFA1RFA2RFA3RFC2RFC4RFC5RIF2RLF2RMD5RMI1RML2RNH202RNH203
Genes (41): ATRX CHEK2 ERCC1 GINS3 MAD2L2 MRC1 MRE11 MSH2 MSH6 MSI1 MTM1 MUS81 NECTIN1 NPR3 NSMCE2 NSMCE3 NUP107 NUP133 OGG1 ORC2 ORC3 ORC5 PIF1 PIN4 POLH RAD17 RAD18 RAD50 RAD51 RAD52 RAD54B RAD9A RFC2 RFC4 RFC5 RMI1 RMND5A SHPRH TTK UBE2V2 XPC
